Gene lists read by software from the paper's tables and supplementary files (Rummagene). Names were converted to human gene symbols, whatever the organism studied; row order is not kept.

Genes (13): BBS9, TBL1XR1, C9, C5, C6, C12orf57, SUPT20H, C7, C3, C2, PLAC8, C4A, NUCLEOLIN
Column: dkac424_supplementary_data.docx-8-Item_ID
Caption: between May and September 2018. Additional details on methods can be found in Table **S1**  Click here for additional data file

Paper: PMC9978596
